Gene lists read by software from the paper's tables and supplementary files (Rummagene). Names were converted to human gene symbols, whatever the organism studied; row order is not kept.

Genes (69): ACO2, ANO5, APEX1, ATP1A1, ATP5PO, BUD23, CCT3, CEP152, COPA, DBT, DDX54, DEK, DLG5, DRG1, EIF4A2, GLE1, GOT2, H2AX, H2BC13, HIVEP1, HMGA1, HMGN2, HNRNPA1, HSP90B1, KPNA2, KRT14, KRT7, KRT79, LRPPRC, LSM4, MCM2, MCM3AP, NHP2, NUP107, NUP153, NUP155, NUP188, NUP214, NUP35, NUP42, NUP54, NUP62, NUP88, NUP93, NUP98, PA2G4, PABPN1, PCM1, POM121, PRPF19, PRRC2B, PSMC1, RAE1, RALY, RBM14, RPF2, RPL9, RPS19, SLC25A10, SLC25A31, SRSF1, SRSF10, SRSF3, TMEM263, TMEM33, TXNL1, VCP, VCPIP1, XRCC5
Column: JCB_201906031_TableS1.xlsx-BioID-Nup188-Differential_turnover_of_Nup188_controls_its_levels_at_centrosomes_and_role_in_centriole_duplication_Vishnoi_et_al
Caption: and normalized spectral count (NSC) values (mean ± SD) from three independent replicates. See **Table S1**  lists proteins identified in MS/MS analysis of biotinylated proteins  Click here for additional data file

Genes (14): CCNB1, GAPDH, NUP107, NUP133, NUP153, NUP155, NUP188, NUP205, NUP214, NUP35, NUP62, NUP93, RAE1, TPR
Column: JCB_201906031_TableS4.xlsx-Sheet1-Table_S4_RT-qPCR_Primers
Caption: Universal SYBR Green Supermix (Bio-Rad) with 0.2 pmol/µl of gene-specific primers (Integrated DNA Technologies; **Table S4**)  lists RT-qPCR primers used for this study  Click here for additional data file

Genes (7): CEP152, CEP192, NUP188, NUP214, NUP62, NUP93, PCM1
Column: JCB_201906031_TableS3.xlsx-Sheet1-Table_S3_siRNAs
Caption: Knockdown efficiency was assessed by Western blot. The siRNA duplex oligonucleotides are listed in **Table S3**  lists siRNAs used for this study  Click here for additional data file

Paper: PMC7055002
